Paper: PMC5276820
Gene lists read by software from the paper's tables and supplementary files (Rummagene). Names were converted to human gene symbols, whatever the organism studied; row order is not kept.

Column: fcell-05-00002.nxml--Genes
Caption: lateral stalk subunit P0 were designed using web based software Primer3 (Rosen and Skaletsky, **2**)  RT-qPCR primer sequences used in this studyCARDIOMYOGENIC SPECIFIC GENESMYH6MYH7ACTC1TNNI3GATA4NPPANPPBGJA1VASCULOGENIC SPECIFIC GENESPECAM1KDRTIE1TEKVWFREFERENCE GENESGAPDHβ-ACTING6PDRPLP0
Genes (16): NPPB, GAPDH, RPLP0, G6PD, PECAM1, NPPA, KDR, MYH6, MYH7, GATA4, TIE1, GJA1, TEK, ACTC1, VWF, TNNI3
